Paper: PMC10851226
Gene lists read by software from the paper's tables and supplementary files (Rummagene). Names were converted to human gene symbols, whatever the organism studied; row order is not kept.

Column: mmc1.xlsx-monomer-Gene_Symbol
Genes (64): HSP90B1, KNL1, CANX, DLD, ALB, ADH6, DNM2, PRSS1, SLC25A3, ATP5PO, CLGN, HADHA, DCN, MT-ND5, VPS35L, DLAT, PDE3A, SLC25A4, TFRC, PSD3, PSMD2, KRT9, KRT10, SLC4A1, ATP1A1, DLST, PDE2A, NNT, C7, KRT2, OGDHL, BLTP2, PYGM, EXTL3, SRL, CC2D2B, PYGB, ATP5F1C, MVP, CDH13, AIFM1, ATP2A2, AFG3L2, HK1, SPTB, AOC3, ATP5F1B, COPB1, DHTKD1, IARS2, MT-ND4, LONP1, SLC8A1, MUC19, USO1, MT-ATP6, KRT1, ATP5F1A, PFKM, COPB2, DBT, COL6A3, OGDH, CPT1B

Column: mmc1.xlsx-tetramer-Gene_Symbol
Genes (44): DBT, TFRC, USP5, A2M, ATP5F1C, PYGM, LONP1, PCCB, ATP5F1B, DLD, ATP5PB, ACO2, GOT2, SLC8A1, OGDH, KRT9, NNT, ATP1A1, NDUFS1, BLTP2, ATP5PO, ALB, GOLGB1, ATP5PD, ATP5F1A, SLC4A1, SRL, CANX, HADHA, DPRX, KRT1, ATP2A2, CLGN, PRSS1, DLST, EXTL3, KRT2, COPB2, MUC19, DHTKD1, GOLGA2, KRT10, CS, HSP90B1
